Paper: PMC12266428
Gene lists read by software from the paper's tables and supplementary files (Rummagene). Names were converted to human gene symbols, whatever the organism studied; row order is not kept.

Column: ppat.1013332.s007.pdf-1-shRNA_sequences
Genes (6): SMAD2 PRKDC QKI ATM DCAF1 ATR
